Paper: PMC4419714
Source: Rummagene, which extracts columns of genes from supplementary tables. Genes are given as human symbols even where the study used another organism, and not in the table's order.

Column: datasheet_2.xlsx-Sheet1-Supplementary_Table_2_-_Expression_analysis_of_Mitotic_Genes; datasheet_3.xlsx-Sheet1-Supplementary_Table_3_-_Correlation_of_mutation_and_expression_data_of_mitotic_genes
Caption: Click here for additional data file
Genes (550): TACC3, PDK1, DIRAS3, TBCC, SPP1, PI4KB, ABTB1, DDX24, KEAP1, LIMD1, GOSR2, UCP3, ACTRT2, CCDC190, CCDC89, PRPH2, RNASE4, BFAR, USP1, SON, GORASP1, SF3B1, ARPC2, CCDC181, SLC5A3, PRKAB1, SELENOP, KCNH7, AURKC, HTR5A, SCGB1D1, CMBL, PLRG1, PATE2, VAMP1, DUOX2, ANAPC4, MYORG, ITGA11, PSMD6, CELA3B, ANLN, PHPT1, SPATC1, CABP7, TAGLN2, GPRIN1, SKIC8, WNT2, SART3, TUBA1B, NFKBIE, SCN1B, RCN3, TCTN3, TRPV4, ZNF362, KIF2C, HAUS4, AIFM3, CDK1, CRISP2, CKAP5, ANAPC5, SMC1A, C1GALT1, MCPH1, OXGR1, KCNN4, POLG, PAPPA, SIRAL1, SLC33A2, SLU7, SMC3, RNF141, WNK4, SPC24, UPK3B, KMT2C, KIF4A, SASS6, MYO18A, KIFC2, NEDD4L, GPX5, ZNF575, FANCE, RPS14, FZD9, NACC2, TKFC, KCTD13, POU2F2, PJA2, NOD1, MAOA, GEM, PIGR, C1QB, PIP, CCDC70, CA12, SGO2, FGF12, NUTF2, TTLL9, UBQLN2, RBM41, HEXA, ZC3H4, KIF11, PTGS2, CHRNA5, ZHX2, SNRPF, ASB12, CDC23, RFLNA, SIRT3, FCRL6, PPP1CB, CENPE, RMDN1, GLT8D1, NKAP, IFNW1, TRNT1, NOL3, COCH, PRPF19, TREML4, AURKA, CEP135, SCN5A, ANAPC2, OFD1, PCF11, KIF23, RBBP9, PSMD8, CDC16, CTRL, E2F2, CCDC17, SF3A1, SLC37A4, ESPL1, EGFL7, NEK9, GPR19, RDH10, PRMT1, USPL1, ALDH16A1, FOSL2, CNTFR, SIGLEC11, AVPR2, TPCN2, GJB1, MEGF11, EGLN2, GORAB, SPATA46, LRP5, BUD31, DMRTC1, OIP5, B3GLCT, ARHGEF11, HMBS, TRAF3, CYC1, IFNK, XAB2, SMU1, RPAIN, OR2T8, NDUFB10, EME1, MNT, KCNJ6, PRICKLE2, RGS11, UCK1, DTL, SCGB2A2, CHRDL1, STK39, GDF9, CARMIL3, PABPC1L, SLC35D2, MASTL, CDC20, RXFP4, PALM, MYL6B, CCT8, RUVBL2, PTGER2, ZFP3, SEC23A, UCN, PSTK, INCENP, HLA-DQA1, ST6GAL2, BRCA2, TLR2, TRPV1, TCP1, RTP3, MZF1, RAB8A, BCAS2, HMMR, KIF20A, PPP5C, ARHGAP30, KIF14, BCL2L13, FKBP6, KRTAP19-7, UTS2, TMEM134, KALRN, GZMA, ACAD9, NAGS, TTYH3, MSTO1, SLC5A2, KCNAB3, GJA5, CFAP65, MYD88, IQUB, PLK4, ZWINT, CTRC, DDRGK1, PAN2, RAB29, ZNF549, VRK1, RXFP2, RAD21, UBE2M, EXOC3, ZNF750, FFAR3, TM2D1, SYP, ANAPC11, DGKI, CDT1, SRSF1, FATE1, KCNK6, COTL1, WDR81, MAPRE3, CETN1, CYP2C19, ADAM33, ANAPC13, LRP1, PRG2, SIGMAR1, ALOX15B, ADAM19, SLCO4A1, SLC22A12, CDC27, LAMC1, GLRX, TSPYL1, BUB3, DOCK2, PRC1, TRPC3, WDR5B, SEMA3C, ZNF479, SNRNP200, ZNF155, CAMKV, AAK1, PAK2, YEATS4, TOR1AIP1, BTN3A2, RHBDL1, PTER, CRADD, CLPB, SRP14, S100A11, TUBGCP6, MAN1C1, WFDC12, ZC3H8, CDC5L, CCDC51, DLL4, NSUN7, CLASP1, CENPK, CPA5, LRP10, ECT2, C1RL, PML, KIF18A, CKAP2, HHIP, PDZD4, KIF2B, TNP2, MTCL2, TRUB2, KCNT2, SLC30A2, PPP2R1A, ASCC3, ABLIM1, ARL5A, UBQLNL, DUSP8, SNW1, CUL3, ALDH9A1, KANSL1, CEP192, PASK, ANAPC10, KIF12, NUP214, ACY3, ETNPPL, TUBB4B, TIMCC, LCK, NCOA6, F2RL2, RAD23A, PRTN3, U2AF1, CCNB1, TRPA1, GLT1D1, WEE1, USE1, OTOS, CCNA2, SIPA1, FIRRM, ATOH8, GET1, DLX5, NUF2, CDC40, CDK13, AKAP5, PROSER1, TAF7L, SLC25A5, DRD1, TCEAL2, RNF215, HNMT, GTPBP1, SPC25, GTF2I, COL5A1, FAM76B, PPP1R1B, PPP1R26, DDX41, CIT, PLK1, ARL4A, GJE1, TCERG1L, DSE, CDH5, ARL13B, IL4R, TLDC2, CCL28, GARIN2, KIF2A, MYH9, CDCA5, ZW10, COX7A2L, SLC60A1, RPS6KA2, MAD2L1, DPEP3, HSPBAP1, SNRPG, SMC2, TDO2, NUSAP1, ZNF688, CCDC9, RBM10, HOOK1, M6PR, ACTR3B, SAP30BP, CCL21, ZNF358, AIRIM, TNIP2, RABGGTB, KAT8, NUP133, JAG2, BARD1, COG7, MYH4, EFTUD2, LGR4, PDE4B, CDCA8, NUDC, CDKL5, TRIM21, EYA4, CDC6, TMEM125, FANCC, USP32, OXR1, FZD8, TSSK3, FBLN5, RGMA, TEKT2, SIRT2, BUB1, ST14, HAUS3, HDX, BMPR1A, NACA2, SNU13, TNNT3, CAPG, SP2, ASPM, ZNF561, ARSL, SKA1, MFAP1, CTNNBL1, CRABP1, OR51E1, NMNAT1, KIFC1, KCNK5, DOK1, FGFR2, SYT8, ZNF511, ZNF579, USF1, CBFA2T2, CACNG3, SH2D4A, EDC4, DLD, TMEM129, GIMAP5, ZNF786, HAUS1, CTSB, LHFPL6, NEK10, TMEM185A, KRT28, GALNT5, LCN9, DYNC1H1, RASL11A, PINK1, ELK1, PDRG1, DHPS, SGO1, SUN5, TTPAL, RAB24, PIEZO1, UBL5, EML3, SKA2, BUB1B, LRTM2, PLK3, ZNF641, GOLGA2, USP30, PEAK3, MGLL, CSN3, GAK, U2AF2, HEXIM2, ACVR1C, ZC4H2, HTR1B, MNMIP1, CBX7, MTBP, TIPARP, REEP4, SART1, DEPDC7, ZNF114, ZNF85, PRPF6, LZIC, P2RY10, EGFL6, DPH7, MAD1L1, PAFAH1B1, GRHL3, RCC1, AURKB, NPM3, NTRK3, OCSTAMP, GJB3, TBC1D17, FAM47B, LRRFIP1, TPX2, PRPF8, WNT4, CENPT, IK, NR5A1, NEGR1, CEP55
